Source: Rummagene, which extracts columns of genes from supplementary tables. Genes are given as human symbols even where the study used another organism, and not in the table's order.

Genes (26): MET TP53 MLH1 RB1 FGFR1 PDGFRA CTNNB1 SMO NOTCH1 EPCAM PMS2 HRAS NF1 EGFR PIK3CA ATRX NRAS FGFR3 PTCH1 MSH6 KIT PIK3R1 KRAS BRAF TERT AKT1
Column: Table_2.docx-0-Genes; Table_3.docx-0-Genes
Caption: Click here for additional data file

Genes (10): PTCH1 PIK3CA KIAA1549 MLH3 SPRED1 DAXX NF1 FGFR3 CDK6 MDM2
Column: Table_1.docx-0-ACVR1
Caption: 65 genes associated with the diagnosis and potential treatment response of glioma patients ( **Supplementary Table 1**)  Click here for additional data file

Genes (10): MDM4 PIK3R1 PTEN DDX3X KIT NF2 MSH2 CDKN2A FUBP1 SMO
Column: Table_1.docx-0-AKT1
Caption: 65 genes associated with the diagnosis and potential treatment response of glioma patients ( **Supplementary Table 1**)  Click here for additional data file

Genes (10): TACC3 PMS1 H3-3A MSH4 EGFR CDKN2B MET RB1 KLF4 NFKBIA
Column: Table_1.docx-0-ASCL1
Caption: 65 genes associated with the diagnosis and potential treatment response of glioma patients ( **Supplementary Table 1**)  Click here for additional data file

Genes (10): SETD2 CDKN2C TERT NOTCH1 MYC MSH5 HRAS KRAS EPCAM PMS2
Column: Table_1.docx-0-ATRX
Caption: 65 genes associated with the diagnosis and potential treatment response of glioma patients ( **Supplementary Table 1**)  Click here for additional data file

Genes (10): CIC POLD1 LTBP4 SMARCB1 FGFR1 MYCN MSH6 NRAS TP53 IDH1
Column: Table_1.docx-0-BRAF
Caption: 65 genes associated with the diagnosis and potential treatment response of glioma patients ( **Supplementary Table 1**)  Click here for additional data file

Genes (9): CTNNB1 SMARCA4 LZTR1 IDH2 MLH1 FGFR2 POLE NDRG1 PDGFRA
Column: Table_1.docx-0-CDK4
Caption: 65 genes associated with the diagnosis and potential treatment response of glioma patients ( **Supplementary Table 1**)  Click here for additional data file

Paper: PMC8969903
